Paper: PMC7569189
Source: Rummagene, which extracts columns of genes from supplementary tables. Genes are given as human symbols even where the study used another organism, and not in the table's order.

Column: mmc3.docx-3-Gene
Genes (58): ABCE1 ACTB ADH1C ADNP ALDH6A1 APOC1 APOE ATP13A3 BAZ1A BCAR3 CAPRIN1 CBFB CCT2 CCT6A CEP55 CHORDC1 COL6A3 CPXM1 CXCL1 CXCL10 ECHDC2 ENC1 EPHB4 ETFDH FGFR4 FHOD1 GABBR1 GAPDH GART GUSB INHBA KAT2A KLF4 LAMC2 LIMK1 LRRC41 MCM2 MMP14 NOL8 NUCLEOLIN OSMR P4HA1 PDP1 PGRMC2 PNO1 PRC1 PRR7 PTGS1 RPLP0 SCNN1B SLC12A9 SLC20A1 SMS TCERG1 TFRC TGS1 TNFAIP2 TUBB
